Paper: PMC3903560
Source: Rummagene, which extracts columns of genes from supplementary tables. Genes are given as human symbols even where the study used another organism, and not in the table's order.

Column: 1479-5876-12-11.nxml--Gene_symbol
Caption: of samples BE and MML. Overall, 105 genes differentially expressed were identified, of which 8**2**  Immunology genes modulated by IGKV3-20 at 6 daysCCR2CEBPBFCARFCGR3AFPR1HK2NAB1S100A8THBS1
Genes (43): A2M, CCR2, CD151, CD36, CD4, CD74, CD86, CMKLR1, CSF1R, CST3, CYBB, EGR1, FAH, FBP1, FCN1, FN1, FUCA1, FUCA2, GGTA1, GPX1, GSN, GSTP1, HGF, HLA-DMA, HLA-DMB, HLA-DPA1, HLA-DPB1, HLA-DRA, IDH1, IL18BP, ITGB2, ITGB5, LYZ, ME1, MRC1, MSR1, NAGA, NCF4, PTGS1, S100A4, TBXAS1, TLR4, TLR5

Column: 1479-5876-12-11.nxml--Gene_symbol_1
Caption: of samples BE and MML. Overall, 105 genes differentially expressed were identified, of which 8**2**  Immunology genes modulated by IGKV3-20 at 6 daysCCR2CEBPBFCARFCGR3AFPR1HK2NAB1S100A8THBS1
Genes (9): CCR2, CEBPB, FCAR, FCGR3A, FPR1, HK2, NAB1, S100A8, THBS1
